Paper: PMC8114150
Source: Rummagene, which extracts columns of genes from supplementary tables. Genes are given as human symbols even where the study used another organism, and not in the table's order.

Column: CTM2-11-e411-s009.docx-0-Primers
Caption: Trizol reagent (Life Technologies Corporation, Carlsbad, CA, USA). The primers are displayed in Table **S1**  Table S1 The primers of MSI2 mRNA, ZBTB4 mRNA, HK2 mRNA, ACLY mRNA, POLR2E mRNA, KNG1 mRNA, and BRD9 mRNA in quantitative real‐time PCR (qRT‐PCR)Table S2 Sequences of sgRNA for knockdown of SNORD12BTableS3 The short hairpin RNAs against MSI2 and ZBTB4 sitesTable S4 Primers used for ChIP experiments  Click here for additional data file
Genes (6): KNG1, ACLY, POLR2E, BRD9, MSI2, HK2
